Paper: PMC3095999
Source: Rummagene, which extracts columns of genes from supplementary tables. Genes are given as human symbols even where the study used another organism, and not in the table's order.

Column: 1755-8794-4-33-S2.DOC-0-Gene
Caption: a module may contribute to its expression signature, core results are shown in Table **2**  Additional File 2Complete list of altered modules found in altered modules of head and neck squamous cell carcinoma (HNSCC). list of all altered modules and all genes representing them in HNSCC classified according to pathologic lymph node status (positive or negative) or tumor recurrence (recurrent or non-recurrent tumor)  Click here for file
Genes (258): AATF, ABHD16A, ABI3, ACVR1, ACVR1B, ACVR1C, ACVR2A, ADA2, ADGRG1, ADH5, AHR, AKR1C2, AKT1, APBB3, APC, AREG, ARHGAP35, ARNT2, ASAP1, ATF2, BCL10, BCL9, BID, BIRC2, BIRC6, BLOC1S6, BMP8B, BRAP, BRD8, BSN, BST2, BTBD1, CAPZB, CASK, CASP6, CASP9, CBL, CCL18, CCL20, CCL25, CCN2, CCR1, CD5, CD59, CD72, CD86, CDK6, CLIC1, COG1, COTL1, CREB3, CREBBP, CRK, CTCF, CUL3, CUL4A, CUL4B, CYP2S1, DAPK1, DDX20, DEDD2, DEK, DGKD, DHX9, DOCK1, DTNA, E2F1, E2F2, E2F4, ECM2, EDN3, EFNB2, EGFR, EI24, ELF4, ELK4, ELMO1, EP300, EPHB2, EPHX1, EPOR, EPS8, ERCC3, ERG, EVL, EVPL, FAF1, FAIM2, FBLN2, FBLN5, FBN1, FBXL2, FEZ2, FGFR1, FHOD1, FLOT1, FLOT2, FOSB, FST, FSTL1, FXYD5, GAB1, GANAB, GDF15, GFRA1, GGA1, GGA3, GNA13, GPC1, GRB7, GRIK5, GRK5, HAT1, HAX1, HCK, HDAC6, HIPK3, HSF2, ID2, IL15, IL16, IL1B, IL36G, IL6, ILF3, INHBA, IPO7, IRAK4, IRF3, IRS1, ITSN1, ITSN2, JAG1, JAK2, KDSR, KIF1B, KISS1, KLF7, KLHL5, KLK13, KLK3, KLK6, KLK7, LAMA4, LARGE1, LBR, LCK, LIF, LIMD1, LIMK1, LMAN1, LOXL2, LRP1B, LRP6, LSM5, LTBP1, MARK2, MARK4, MATK, MBD1, MBD2, MBD3, MCM2, MCM5, MCM7, MCRS1, MDN1, MED17, MEF2A, MEN1, MERTK, MKKS, MKRN1, MMP1, MMP13, MMP19, MMP2, MMP9, MTMR2, MTSS1, MYC, MYH10, MYT1, NAGK, NCK1, NCK2, NCOA1, NCOA4, NCOA6, NCOR1, NCOR2, NELL2, NFKB2, NPTX1, NPY1R, NRP1, NTRK2, NTRK3, NUDT5, NUP98, NXF1, OPA1, PAK1, PARD3, PAWR, PENK, PEX10, PEX12, PEX5, PHF12, PLCG2, PLP2, POP7, POSTN, PPP2R1A, PPP2R1B, PPP2R2A, PPP2R2C, PQBP1, PRKDC, PRLR, PRTN3, RAB5A, RAB5B, RBFOX2, RBL2, RFC2, RFX5, RGS16, RGS2, RIPK1, ROCK2, SCEL, SCN1B, SERPINA3, SERPINB10, SERPINB6, SERPINI1, SLPI, SMAD3, SMAD4, SMAD7, SMURF1, SP1, SPHK1, SSR3, STK4, TGFA, TGFB1, TGFB3, THBS3, THBS4, TIA1, TLE5, TRADD, TRAF3, TSHR, WIF1

Column: 1755-8794-4-33.nxml--Gene_symbol
Caption: INHBA were found to be down-regulated in this group compared to pN+ tumors (Table **3**)  Expression of genes found in altered modules of head and neck squamous cell carcinoma (HNSCC) assessed by quantitative reverse transcription-polymerase chain reaction (qRT-PCR)CCL20EGFRINHBAIL1BSERPINA3AKT1MYCMCM2AREGPCNAKLK6FOSBBST2POSTNIL1F9
Genes (17): AKT1, AREG, BST2, CCL20, EGFR, FOSB, IL1B, IL36G, INHBA, KLK13, KLK6, KLK7, MMP13, MYC, POSTN, SERPINA3, SPHK1

Column: 1755-8794-4-33.nxml--Gene
Genes (15): AKT1, AREG, BST2, CCL20, EGFR, FOSB, IL1B, IL36G, INHBA, KLK6, MCM2, MYC, PCNA, POSTN, SERPINA3
